Paper: PMC3261927
Source: Rummagene, which extracts columns of genes from supplementary tables. Genes are given as human symbols even where the study used another organism, and not in the table's order.

Column: pgen.1002431.s025.xls-gwasGene_Sat_dependency_txt-Gene_Name
Caption: completely different conclusions depending on the tissues studied. In the supplementary material (Tables S7, **S8**)  The tissue-dependent regulation of 50 trait-associated genes that show discordant association between blood and SAT.(XLS)  Click here for additional data file
Genes (47): NPHP3, SLC39A8, NFIC, PRKCQ, LHCGR, HRG, TNFRSF11B, CD247, GPR39, DNM3, LDHC, TSHZ2, ETFDH, PGM1, NPLOC4, CLDN14, INPP5E, ABCA1, PEMT, SOCS5, DOCK7, TRIM4, RREB1, LBH, OPTN, FCGR2A, AK3, PLEKHA7, PPIC, DMAC2, ST7L, EXOC2, TMEM108, LEPR, FGFR2, NBPF3, UBE2D1, POGLUT1, TTC3, DEMA1, TNFSF4, WARS2, MRAS, APIP, UBE2E3, MLXIPL, CAV1

Column: pgen.1002431.s027.xls-gwasGene_Muscle_dependency_txt-Gene_Name
Caption: conclusions depending on the tissues studied. In the supplementary material (Tables S7, S8, S9, **S10**)  The tissue-dependent regulation of 19 trait-associated genes that show discordant association between blood and Muscle.(XLS)  Click here for additional data file
Genes (19): GATM, WARS2, LDHA, MTMR3, PSMA6, PDLIM5, PPIC, STAT3, DMAC2, TMEM60, SDHAF4, TRIP11, DEMA1, CAV1, GSDMC, LDHC, SLC4A7, TPCN2, PGD

Column: pgen.1002431.s024.xls-gwasGene_liver_dependency_txt-Gene_Name
Caption: lead to completely different conclusions depending on the tissues studied. In the supplementary material (**Tables S7**)  The tissue-dependent regulation of 45 trait-associated genes that show discordant association between blood and liver.(XLS)  Click here for additional data file
Genes (45): TMEM79, DBH, COL4A1, WARS2, HBG2, WLS, TTC3, SULT2A1, CHEK2, CELSR2, MTMR3, SLC2A9, NPHP3, ICAM3, RAD51B, GCDH, SLC17A3, SORT1, GALC, F12, PPIC, NDFIP1, NPHP4, TRPM8, SELP, CFHR4, TSR1, SCG5, CHRNA4, LDHC, SLC7A9, CFHR1, SLIT3, CNTLN, SLC35F1, PIP5K1B, INPP5E, SRR, LIG3, PLEKHA7, SLC39A8, VKORC1, PSRC1, GLMP, PROZ

Column: pgen.1002431.s026.xls-gwasGene_Vat_dependency_txt-Gene_Name
Caption: different conclusions depending on the tissues studied. In the supplementary material (Tables S7, S8, **S9**)  The tissue-dependent regulation of 46 trait-associated genes that show discordant association between blood and VAT.(XLS)  Click here for additional data file
Genes (44): LEPR, C9orf72, PLEKHA7, C5, MRAS, SKIC2, CPEB4, MAPT, GTF2H1, INPP5E, CDKN1A, STK32B, SLC5A3, CPSF2, ACYP2, RBM6, ARHGEF7, DENND4A, LPA, ARHGAP24, CAV1, LDHC, PPIC, SPRED2, PGM1, TAP2, TTC3, SF1, DEMA1, MRPS6, LHCGR, CLU, BTN3A1, WLS, AIRE, BAG6, SLC39A8, WARS2, PSMB9, UBE2E3, GSDMA, RYBP, RSRP1, CAMK1D
